Paper: PMC13355895
Source: Rummagene, which extracts columns of genes from supplementary tables. Genes are given as human symbols even where the study used another organism, and not in the table's order.

Column: ADVS-9999-e76187-s003.xlsx-Supplementary_Table_2-Unnamed_8; ADVS-13-e76187-s003.xlsx-Supplementary_Table_2-Unnamed_8
Genes (225): ATP2A1 EPB41L2 FLOT2 KCTD12 ERO1A C1QTNF7 TGFBI PRKACA PROZ MRC1 DDX5 RPS21 APP COL12A1 EEF1G HSPA8 FN1 CP RAB2A KHSRP F10 TPM1 RAB5C YBX3 ADD3 SND1 DDAH2 FMOD OGN CNOT12 HDGFL3 NUCLEOLIN STRBP COL9A1 PDIA4 BGN RRBP1 H2BC1 HSP90B1 YWHAE COL6A3 ANXA5 FLNA DBI SERPINB1 UBA1 ATP5F1B MYH2 RALB MYH13 PRELP MYL9 MYOC ATP2B4 COL4A2 TIMP2 SERPINB6 MMP9 P4HB NSFL1C RBM39 MMP20 THBS3 KRT5 CHAD SERPINH1 PCBP2 COL6A5 H3-5 MCM2 COL6A6 COL24A1 COL2A1 VIT VCP COL22A1 GATAD2B STX4 PDIA3 RPN1 ALPL RPL23 MYL6 TGM2 COL5A2 GSN MAPRE1 DEK SSB SMARCA4 CAP1 LUM COL11A1 SEPTIN11 ACTB PARK7 OLFML1 CBX1 HYOU1 LASP1 COL3A1 PLS3 AARS1 TPPP3 YWHAQ EDIL3 SMC3 UBA7 SNW1 CLEC11A EMILIN2 EHD1 PLOD1 LMNA KRT3 MYLK SLC3A2 CCT2 RNPS1 SAFB LRP1 HNRNPM HTRA1 PGD PAPSS2 COL1A1 PVALB OLA1 HNRNPA3 TMSB4X PKM THBS1 MATR3 CRYL1 LAMC1 EIF3A CPSF6 EDF1 ACTN3 PTK7 VCL MFGE8 MMP8 SMC1A COL1A2 C3 CLTC OMD AHCY TKT H1-0 TALDO1 H1-2 EMILIN3 KANK2 COL19A1 LCP1 MPO MGP BSG PCOLCE2 HSPG2 AK1 SPTAN1 COMP TPM2 SCN2A HDGF ITGB2 MRPL46 KRT13 MTHFD1 ATP6V1G1 H2AC12 TMOD3 DYNC1H1 ARHGAP22 CILP2 DDX17 ATP5F1A QDPR ALB SYNM COL11A2 COL4A6 MYH9 STMN1 MDH1 H3C15 ACAN CTTNBP2 PGK1 COL14A1 IQGAP1 SRSF6 COL4A5 TPM3 COL5A1 GUSB ANXA2 MYH8 HRG TNC TNXB HNRNPA0 CA3 RDX UPF1 PRDX4 CLU PBXIP1 RHOA COL6A2 AHSG PLEC DCN KRT25 TSLIG3B CALR VIM SPTBN1 NUCB1 ANO5 VTN ALDOA

Column: ADVS-9999-e76187-s003.xlsx-Supplementary_Table_3-Unnamed_8; ADVS-13-e76187-s003.xlsx-Supplementary_Table_3-Unnamed_8
Genes (61): CILP2 THBS3 H1-2 MFGE8 MYH9 MAPRE1 COL1A2 ALPL COL6A6 COL6A2 H2BC1 VCP COL6A3 COL12A1 LRP1 FLNA HSP90B1 MYL9 AHSG MYH2 SPTBN1 DCN HSPG2 COL2A1 COL5A1 ACTB GSN TNC DYNC1H1 BGN TPM3 HSPA8 FN1 ANXA2 FLOT2 TNXB PLEC THBS1 EPB41L2 COL1A1 YWHAE COL4A2 ACAN FMOD COL11A1 LCP1 MGP COL3A1 COL5A2 CHAD MYH13 PRELP COL11A2 VIM NSFL1C AK1 COL9A1 TGFBI OGN IQGAP1 LMNA

Column: ADVS-9999-e76187-s003.xlsx-Supplementary_Table_4-Unnamed_10; ADVS-13-e76187-s003.xlsx-Supplementary_Table_4-Unnamed_10
Genes (5): COL1A1 FN1 ANXA2 TNXB COL12A1
